Gene lists read by software from the paper's tables and supplementary files (Rummagene). Names were converted to human gene symbols, whatever the organism studied; row order is not kept.

Genes (7): CAVIN4 EMX1 HCN1 HDLBP MFAP1 TENT4A VEGFA
Column: 41467_2020_17952_MOESM4_ESM.xls-Supplementary_Figure_5-Unnamed_0

Paper: PMC7431537
